Paper: PMC11525028
Gene lists read by software from the paper's tables and supplementary files (Rummagene). Names were converted to human gene symbols, whatever the organism studied; row order is not kept.

Column: mmc3.xlsx-Sheet1-GSEA_core_enrichment_genes
Genes (91): CBLL1, CDKAL1, MRM3, CDK5RAP1, TGS1, NSUN4, ALKBH8, WDR4, METTL4, THUMPD3, METTL3, GTPBP3, NAT10, DKC1, PUSL1, AARS2, TYW5, CMTR1, TRMT13, JMJD6, NSUN5, TYW2, RBM15, DUS3L, TRIT1, TARBP1, FDXACB1, VIRMA, NOP10, DNAJB11, NHP2, ALKBH1, RPUSD3, PUS1, TRMU, RAMAC, METTL1, ELP1, TRMT1, TRMT6, PUS7, QTRT2, MRM2, THUMPD2, FTSJ1, HNRNPAB, ADAT2, KTI12, ALKBH5, RPUSD1, HSD17B10, TFB2M, DUS2, RNMT, WDR6, TYW3, GAR1, QNG1, APOBEC3B, TRMT112, ELP5, TPRKB, OSGEPL1, ZCCHC4, DTWD2, DUS1L, NSUN2, FTSJ3, THADA, OSGEP, QTRT1, TFB1M, METTL2A, BCDIN3D, TRUB1, TRMT61A, TRMT2A, METTL2B, HENMT1, PUS7L, TRMT61B, DUS4L, CMTR2, RPUSD2, NSUN6, TRUB2, CTU2, NOP2, ADAR, BUD23, PUS3

Column: mmc3.xlsx-Sheet1-Intersection
Genes (28): RBM15, DNAJB11, MRM2, NSUN2, DUS1L, METTL3, NOP2, NAT10, METTL1, TRMU, AARS2, ELP1, HENMT1, KTI12, HSD17B10, ADAT2, TYW2, WDR4, GAR1, ADAR, HNRNPAB, PUS1, PUSL1, PUS7, APOBEC3B, DKC1, FTSJ1, TYW5

Column: mmc5.xlsx-Sheet1-Gene
Genes (9): YWHAE, APP, UBB, UQCRC2, ATF4, ID3, CTNNB1, APEX1, ILF2

Column: mmc6.xlsx-Sheet1-ATF4_target_genes
Genes (35): MAP1LC3B, DDIT3, S100P, NUPR1, CCL2, SIRT1, ATF3, PTGS2, HRK, CHAC1, DISC1, FGF19, IGFBP1, DDR2, SIGMAR1, HSPA5, CEBPB, VEGFA, NDC80, MCL1, CXCL8, IRF7, F7, TNFRSF10B, DDIT4, TRIB3, FGF21, ATG5, CA9, APOE, ASNS, SIRT2, BGLAP, IL6, PLAU
